Paper: PMC5085106
Source: Rummagene, which extracts columns of genes from supplementary tables. Genes are given as human symbols even where the study used another organism, and not in the table's order.

Column: oncotarget-07-33608.nxml--Gene
Caption: We investigated SNPs of MUC1 rs9841504, ZBTB**2**  Comparison of each SNP between Cases/CasesA and controls or CasesA and CasesB in the per-allele model*95% CIMUC1ZBTB20PSCAPLCE1PTGER4/PRKAA1TYMS
Genes (5): PSCA, ZBTB20, TYMS, MUC1, PLCE1
